Paper: PMC6207925
Gene lists read by software from the paper's tables and supplementary files (Rummagene). Names were converted to human gene symbols, whatever the organism studied; row order is not kept.

Column: CDEV-89-1839.nxml--Unnamed_1; CDEV-89-1839-s001.xlsx-Table_4_FDR_hits_ODD_H_ADHD-Unnamed_7
Caption: on each dimension, separately. While no probe associated with irritability after FDR correction (Table S**2**)  FDR‐Corrected Probes That Associate With Oppositional Defiant Disorder Headstrong Subdimension, Ranked by Birth p ValuesGeneHigh headstrong (n = 43)C4orf38KDM6BC11orf21; TSPAN32; C11orf21LCLAT1SPNKCNG1HOXD1
Genes (5): HOXD1, KCNG1, KDM6B, LCLAT1, SPN

Column: CDEV-89-1839-s001.xlsx-Table_2_Irritable_subthreshold-Unnamed_2
Caption: a range of potential confounds, including background probe distribution and gene size (see Table **S4**)  Table S1. Oppositional Defiant Disorder (ODD) Trajectory Fit Statistics Table S2. Top Differentially Methylated Sites Between Children Following a High (n = 50) Versus Low (n = 621) Trajectory of Irritability Table S3. Gene Functions Table S4. List of Genome‐Wide Significant (q < 0.05) Differentially Methylated Probes Associated With Oppositional Defiant Disorder (ODD) and Attention Deficit Hyperactivity Disorder (ADHD) Table S5. Enriched Gene Ontology (GO) Pathways Shared Between Oppositional Defiant Disorder (ODD) and Attention Deficit Hyperactivity Disorder (ADHD; n = 103 Genes, p < .001 Across Both Phenotypes) Table S6. Enriched Gene Ontology (GO) Pathways Shared Between Headstrong and Attention Deficit Hyperactivity Disorder (ADHD; n = 59 Genes, p < .001 Across Both Phenotypes) Table S7. Genetic overlap between ADHD and and overall ODD and Headstrong Table S8. Correlations between individual probes and prenatal risk exposures  Click here for additional data file
Genes (13): AHRR, ALG9, CBR1, DAPK3, ESRRG, GBX2, HMGCS1, MATN1, MDC1, PAFAH2, PHF20, TWIST1, ZC3H14

Column: CDEV-89-1839-s001.xlsx-Table_3_Gene_functions-Unnamed_2; CDEV-89-1839-s001.xlsx-Table_8_Prenatal_Risk_Exposures-Unnamed_1
Genes (25): AMACR, DTYMK, FAM124A, FGF5, GABRA5, GPR12, HAPLN4, HECW1, HOXD1, IVNS1ABP, KCNG1, KDM6B, LCLAT1, MACROD1, NKX2-1, PLA2G4C, PRKAB1, SACK1H, SPN, TCOF1, TMEM170A, USP31, ZMYND10, ZNF227, ZNF311

Column: CDEV-89-1839-s001.xlsx-Table_4_FDR_hits_ODD_H_ADHD-Unnamed_2
Genes (21): AMACR, DTYMK, FAM124A, FGF5, GABRA5, GPR12, HAPLN4, HECW1, IVNS1ABP, KCNG1, MACROD1, NKX2-1, PLA2G4C, PRKAB1, SACK1H, TCOF1, TMEM170A, USP31, ZMYND10, ZNF227, ZNF311

Column: CDEV-89-1839-s001.xlsx-Table_4_FDR_hits_ODD_H_ADHD-Unnamed_12
Genes (13): CCDC30, CDADC1, ELF3, EPX, FBXW5, JUN, MAFG, MAFK, PEX2, SKI, ST3GAL3, ZNF454, ZNF544

Column: CDEV-89-1839-s001.xlsx-Table_7_OVERLAP-Unnamed_1
Genes (129): AGAP1, AHRR, AP1S2, AP2A2, ARHGEF11, ARTN, BCAS2, BCOR, BIVM, BRD3, BSG, CAB39, CAMK2B, CAPZB, CASQ2, CCDC88C, CCND1, CDADC1, CDC40, CLASP1, CLDN16, CNNM4, COL11A2, COL26A1, COL5A1, COXFA4L3, CRLF1, CTBP1, CTSB, CTTNBP2NL, DBX2, DCTN1, DNAAF5, DTYMK, DYNC1H1, EEF1D, EHMT2, ELP3, EP400, EVI5L, FAAP20, FAT4, FBRSL1, FGF5, FGFRL1, FLOT1, GFI1, GRIN1, H4C5, HACD3, HDAC4, HDLBP, HHIPL1, HOXC4, HOXD8, IGF1R, IGLL1, ILF3, JAK2, JUN, KANK3, LHFPL3, LLPH, LMTK2, LRP5, MAD1L1, MAD2L2, MAEA, MAGI2, MAN2A2, MAST1, METTL5, MPZL2, MRPL54, MYLK4, NDUFS2, NFIA, NR2F2, NTAQ1, NUS1, OCA2, PAX6, PCBD2, PCDHAC2, PCSK5, PEAR1, PEMT, PFDN6, PITRM1, PLEKHG3, POLR1F, PRDM16, PRKAB1, PRKCZ, PRR19, PTPRN2, RARG, RASA3, RBMS3, RHOG, RIN3, RNF182, RPTOR, RSPO4, SDK1, SGCE, SGIP1, SHANK2, SLC12A7, SLC25A4, SLFNL1, SND1, SOCS2, SPACA1, SPTLC2, ST8SIA2, SYDE1, SYT7, TBCB, TFDP1, TNXB, TRIM26, UNKL, UQCR10, WDR86, WWOX, YLPM1, ZEB1, ZFHX4
